Paper: PMC9912606
Source: Rummagene, which extracts columns of genes from supplementary tables. Genes are given as human symbols even where the study used another organism, and not in the table's order.

Column: 12906_2022_3831_MOESM1_ESM.xlsx-Sheet1-Unnamed_2
Caption: PPI data derived from Dip [9], HPRD [**1**]  Additional file 1: Supplementary Table 1. Protein-Protein Interaction Network
Genes (1869): CCNH, GNAT2, HCRTR2, HSD17B14, ATIC, KDM6A, SLC1A4, CA9, PRMT1, TMPRSS2, OPRD1, AMPD2, CMA1, PIM1, KCNA5, UCHL1, SLC1A1, RXFP1, MC5R, CRHR1, CASK, HDAC5, PGGT1B, PHLPP2, PSMC4, PSMB11, F9, IL2, EZH1, NPY1R, LIPE, HMGCR, FAAH, TRPC3, FGF2, DUSP22, TEC, GLI2, MTNR1A, ERCC5, PTGER2, NRP1, HEXA, CYP2A6, MT-ND1, CTSD, PLK3, LTB4R2, STAT3, XBP1, RARS1, GUSB, ABCC1, FFAR4, PON1, TRPA1, HDAC3, HCN1, LGALS3, FABP5, KCNMA1, EP300, SCN10A, CASP3, PLA2G2E, UGT2A3, CA7, HGFAC, SRD5A1, KIF20A, SCN11A, NAALAD2, OXSR1, ADH1B, UNG, EGLN2, PBK, LIPF, NPPA, ADRA1A, HMBS, GSTZ1, GPR17, PSMC6, CACNB1, BRS3, PDK2, KLK8, YES1, ADAM8, ELAVL1, MYLK3, UBE2I, CDC42BPB, SLC6A11, IGFBP6, CAPN9, TBXAS1, MGMT, KLK3, TUBB8, DYRK3, MYLK, ADK, MAPK10, GRK1, PSMC5, CLC, MMP10, MC3R, SPTLC1, PTGIR, TUBB1, IZUMO1R, NR4A2, PLA2G4B, ABHD16A, ALDH5A1, ST3GAL3, GRIA1, PRKG2, NME1, ACER2, EPHA6, PADI3, IGF2R, GABBR1, NOD1, CDY1, KCNN2, TUBB2A, SCN1A, CACNA1B, AKR1D1, DCT, MBL2, EZH2, GRM5, SLC16A7, SLCO2B1, ASAH1, ADRA2C, CELA1, ADORA1, GABRR1, TK2, OPRL1, STK17A, NDUFA8, CDK15, KMT5C, ZAP70, SLC13A2, ASNS, UGT1A3, SULT1A1, MDH1, CARM1, CD38, GLUL, DUSP3, VRK2, SLC37A4, CCR5, NFS1, EGLN3, PROC, PYGL, XPNPEP2, TPH2, P2RY10, KCNH2, KLK14, APEX1, KIF1A, CPXM1, PCSK5, NR1H4, PSMB7, MPI, CTDSP1, SLC22A9, PRKCH, DPYD, GNAZ, PSMD2, MARK4, ADORA2B, NEK2, CCNA2, AMY2B, UTS2R, CD81, CPT1A, MAPKAPK2, CCNB2, PIM2, NSD2, FGF1, HCAR2, DDX3X, XPNPEP1, NQO2, SETD7, PTPN7, KDM5A, FSHR, KLKB1, RAC1, PHF8, EEF1A1, F5, MPL, AURKB, TAOK3, LRP6, EIF4H, BBOX1, MMP3, PLA2G2C, PLA2G7, NDUFA10, NR5A1, EPHA2, UGT2B17, KIT, OTC, AMPD3, DNM3, CTSG, ESR2, SHMT1, PDE4D, SCD5, JUNB, CNOT7, ADRA1B, CAPN1, RBBP9, SLC1A5, NMUR2, HTR2C, FOS, RYR2, PTPRA, ATP2A1, KRAS, PABPC1, ABCC3, GPT2, FGR, KDM4C, PMP2, COMT, CHRNA4, LY96, MPO, ADRB3, BCL2, PTPRC, ITK, HRH3, CASP2, MAP2K6, PDE3A, CYP1A2, CTSS, UBLCP1, NDUFA7, PSMA5, DNM2, BACE2, CDH2, REN, MT-ND5, FOLH1, FKBP4, SENP7, P2RY11, B4GALT1, KCNA3, PPARG, BCAT1, CHRM5, HIF1A, CHRNB2, MT-CYB, NDUFS2, CXCL8, CPB1, VHL, LDLR, STAT4, PRKACA, TXK, AMD1, MAPK3, RCE1, RXRA, PPP5C, PRMT7, ALOX15, DRD2, TRPV1, TARS1, PGD, SREBF1, TUBB4A, SGK2, DBF4, MAPK4, RET, CHRM4, MAGI3, CHRNA7, LRP8, TOP2B, GABRA4, CTSL, PGR, IMPDH2, SLC15A2, SLC6A6, CPN1, DDAH1, PDE4C, GRIA3, TPSAB1, CYP1B1, GNAT3, EPHA7, HTR2B, ARG1, PIK3CD, PDK1, PTPRS, EIF4A1, CAMK2A, GAD2, GNAI1, NFKB2, MAG, CACNA2D1, STK32A, CDK18, P4HTM, PRMT8, FES, UQCRB, DNPEP, PDE4B, PRKCA, PSMB6, MAPT, TAS1R1, SLC16A3, PTPN13, AHCY, CDYL2, GRM3, GSTK1, FABP9, CNR2, NCOA1, C3AR1, HSD17B3, NR0B1, PARP1, DNTT, UGT2B11, MBNL1, MAOA, SDHC, PSMD12, EBPL, NPR3, NEU3, SLC5A3, REL, ADIPOR1, WNT3A, BCL2L1, SLC22A11, PLCG2, SLC46A1, STK35, RASGRP1, SCD, PSMA8, IMPDH1, GPR50, CHAT, ALDH3A1, GRIN2B, TAOK1, CPA3, ITGA5, SENP2, NDUFB4, HKDC1, AKT2, ABCB4, VCAM1, RIPK4, UBE2N, AVPR2, ELANE, EGLN1, FTCD, CAPN11, CLK4, PCSK6, ABCC2, PGA5, ADRM1, CTSV, PPP2R1A, SDHD, PTP4A3, CELA2B, GRIN3B, GRIK1, ALDH1B1, NDUFAF1, ASS1, LPA, LRRK2, TAAR5, AMY1C, LYPLA1, ADRA2A, PRMT6, CASP8, SLC22A24, DOT1L, SMARCA2, JUN, ALK, SLC47A1, POLA1, MYC, RUVBL1, SMPD2, CBR1, FUCA1, AGXT, HSP90AA1, DHODH, SULT1A2, SENP8, P2RY1, GSTA3, GLRA3, SAE1, SELP, NR5A2, DAGLB, MMP1, PRKAG1, TRPC6, F2R, RXFP4, BAZ2B, DAGLA, NDUFB1, GABRA6, EDNRB, BACE1, ADH1C, LTC4S, GPR174, S1PR1, KYNU, AVPR1A, KCND3, GABRA1, DBI, PTAFR, CAMKK1, ACVRL1, MC4R, XDH, YARS1, CYP1A1, PHF2, PKN1, PDK3, PDGFRA, GDA, CPA1, ATP5F1A, HRH1, MBTD1, GRM7, RPS6KA2, GALR2, KAT2B, CCKBR, TRPM5, SCN2A, STK17B, MAP2K1, IGF1R, DRD4, KLK7, SLC22A5, SLC9A2, TACR2, CFTR, GANC, AHR, MITF, CSNK1G2, RHO, DDO, NDUFA2, PLA2G2F, SHBG, APLP2, PHKG2, EPHX2, PTPN6, SDHA, PADI4, TAAR2, ADH7, HEXB, HAO1, ALOXE3, HASPIN, PARP10, GABRG3, CCNK, KCNB1, EPHX1, BIRC2, HSD17B1, PSMC2, PIP5K1C, SCN4A, UGT1A1, PTGES, PYGB, IARS1, IGFBP5, HLCS, NCOA2, KCNA10, KCNN1, MMP26, SULT1E1, GCSH, KCNQ1, KLF5, PRTFDC1, GPR35, EPHB4, PHGDH, EDNRA, DSTYK, ACE2, GRIK3, TRPM6, PRMT5, PTGS2, GRIN2C, EGFR, AGXT2, CAPN8, PLA2G10, GLUD1, GNAI2, NDUFS8, PRSS2, GNG2, GLT6D1, PRKCE, AKR1C4, S1PR5, PPM1B, ESR1, PADI1, HSD17B10, CCKAR, GABRA2, SLC7A4, PTGDR2, CYP2D6, SENP1, ADCYAP1R1, BRAF, ITGA4, GAPDH, CPXM2, DMPK, CDC42BPG, IGFBP1, CPA6, TLR2, TH, LPAR1, CECR2, SLC6A8, TAS1R3, SULT1B1, GABRA5, SRC, SSTR4, MMP17, SLC5A4, ADRA2B, LCN9, KCNA2, KIF20B, NR3C2, PSMC3, PCSK1, DPP7, P4HB, VEGFA, KDM6B, CTSB, BRSK1, CYP11B1, ACVR2B, ABCB1, GGH, SCN5A, SLC2A1, SLC22A4, FYN, KDM3A, CCR1, DAPK3, PCSK7, CPT1B, LSM6, PTGFR, AGL, NDUFB8, GALR3, CXCR3, PDYN, MCL1, SYK, CCR6, ACLY, SLC6A13, HCRTR1, FUT5, HK1, PPIA, SGMS1, SOAT2, MALT1, PTGIS, CYP27B1, ALDH1A3, PTPN22, CES3, SQLE, PRKCG, CTRB1, GRM4, SPHK1, CASP7, PTGR1, NPSR1, CRBN, GABRA3, CYP51A1, PAM, TTR, LGALS9, AKR1A1, GNAT1, P4HA1, ENPP3, HSD11B1L, PORCN, LCTL, ITGAV, SLC27A1, CASP1, ACE, ADSS1, ABAT, FKBP1C, CYP26A1, CAMK2D, NDUFA13, F2, PIK3C2G, PRKAA1, BMP1, PYGM, NDUFS5, CASP6, SPHK2, KARS1, ACO2, TK1, FGFR4, SMYD2, TRHR, CDC25B, DRD5, CCR3, SCN8A, HTT, HLA-A, SRD5A2, BRCA1, GSS, RBP4, HDAC8, RABGGTB, AKR1C3, TRPM8, NDUFB9, MGLL, NR1H2, NAT1, ENPP2, KCNQ2, ST14, TLR7, FURIN, CHRM2, CRYZ, ANPEP, SLC28A1, EPAS1, OGA, GSK3A, SCN9A, AOC3, ADCY5, PDF, SNCA, PLAUR, NDUFA12, EZR, AURKA, FLT1, KCNQ4, HDAC11, CYP3A5, ECE1, PLA2G5, TLR4, L3MBTL1, PRKAB1, SLC11A2, MME, BRPF1, SSTR3, HSPA8, SEM1, PDCD4, F10, GJA1, TNFRSF1A, AHCYL1, GALR1, PTGDR, CA6, CA2, EIF4E, SLC2A4, AKR1C1, DYRK4, RNASE1, CBX7, QDPR, ACACA, ANG, HRH2, NDUFC2, PSMD3, CDKL5, HSPD1, CCR4, CCR8, PADI2, ESRRB, NUDT1, FKBP1A, HCK, PRKAB2, CDC7, ZACN, TSHR, NOS3, UGCG, DAO, FOLR3, RDH8, PTPRD, ODC1, CXCL10, COQ8A, SLCO1B1, CPB2, PSMD14, HLA-DRB1, AKR1C2, BCAT2, LPAR3, HDAC6, AVPR1B, CHRM3, MMP9, MNAT1, TTPA, GABRD, SIRT2, LYZ, SOAT1, GFPT1, SLC29A1, SLC7A11, CDA, ADCY10, SUZ12, OXTR, GRIN3A, LTB4R, AKR1B15, BIRC3, AMY1A, GPI, ASH2L, STAT1, NPBWR1, F12, CDC25C, ERAP1, FABP4, SFN, EHMT2, PTK6, TMPRSS6, SIRT1, AMY2A, WRN, MAP2K2, PRKCB, GABRB2, STK32B, IDE, GRIA4, CAT, MAPK9, MMP8, TOP2A, CBX8, ERBB4, LARS1, ERAP2, NFATC1, PAH, EPHB3, RORC, SLC22A12, TERT, PTGER4, THRA, NEK6, PLEC, MMP27, CHRNA2, QRFPR, MBD2, CTSF, MAPK7, GOT2, F11, CYP2C8, CYP2E1, GAPDHS, TYR, AZIN1, PLCG1, CDK6, ERBB3, CA13, ROCK2, SETDB1, UBA2, FCER2, TDP1, SMS, ALB, SLC5A2, FKBP1B, UMPS, NDUFAF2, NDUFB11, HCAR3, GNPAT, KCNK2, SREBF2, SLC1A6, GLB1L, HDAC10, DPP8, PPIF, CPE, PER2, AGER, ST6GAL1, CSNK1G3, PSMB3, SLC7A1, SPSB2, PSMB8, MMP2, NDUFV1, SLC16A2, FDPS, G6PC1, DHH, MMP12, MAN2A1, FABP3, HSPA1A, TCF4, HPD, CYP4A11, POLI, SULT1C2, KLF10, SENP6, UGT2B4, CREB1, HK2, BTK, HSPA1L, TUBB, NAE1, DNM1, TPH1, RXRB, EIF2AK3, NISCH, POLH, CA4, ALPL, PSMD6, OGT, CAMK2B, NAAA, KLK1, PTPN1, GABRR2, CSF1R, POLM, NDUFA3, TLR8, ALOX12, KDM4D, FLT4, MAP3K7, CAMKK2, CDK2, CDK9, SULT1A4, CA12, CHRNB1, NOS1, SLC22A10, BDKRB1, SLC22A8, RPA1, PSMB5, TMIGD3, NDUFB6, COQ8B, RASGRP3, GRIN1, ESRRG, CYP24A1, ALDH1L1, NR0B2, NOX4, RHOA, P2RY12, PRKDC, EED, ITGA2B, RNASE4, NLRP1, RNASE2, PPP1CB, UGT2B15, UGT2B28, NOS2, ADRB1, SULT1C4, KCNH7, RAD52, LSS, FPR1, CAMK4, CA5B, PKN2, CBX2, MAN2B1, MC1R, ALOX15B, KDM5C, PSMD11, AASS, NAALADL1, TXN, NDUFS1, KCNA1, TRPM2, GCLC, HPN, SLC6A9, PTGER3, NFE2L2, AZU1, NCEH1, P2RX4, CSNK2A1, IL1B, CDC42, CSNK1A1L, PMM2, PSMD7, MSR1, SCARB1, KDM5B, NDUFS6, GTF2A1, TMPRSS11D, CELA3B, GNMT, NFKB1, FBP1, WEE1, CDK5, PSMA3, PIN1, PDE3B, FGFR3, GFER, CYP2C9, P2RY6, PHOSPHO1, AKT3, MAP3K10, PPP1CA, LOXL2, PRUNE1, WDR5, CELA3A, PTPRB, HTR2A, CISD1, RPS6KA3, UGT1A4, DNPH1, TAT, NOD2, GSTA1, GABRG1, TRPV2, MMP15, PARP15, GRK7, RBBP5, HPGDS, G6PD, RXRG, PSAT1, CACNA1D, GBA2, FANCF, CHIA, ACHE, MAK, BRPF3, GRIK2, SLC22A1, SUV39H1, NR1H3, PGK1, CACNA1A, GRIK5, GSTA2, SI, F2RL3, HSD17B7, PDPK1, GNB1, PDE1B, P2RY2, PSMB2, CDK4, PTPRF, KDM2A, CCND3, CYP11B2, AKR1B1, GSR, SLC18A2, CDK14, BCHE, AKR1B10, ADRA1D, GC, TDO2, EBP, CYP4F2, SERPINH1, KEAP1, SLC22A7, METAP2, SIK3, HPSE2, CPT2, CYP26B1, SCNN1A, ALDH1L2, SLC6A3, KIFC1, TNNT2, KCNH6, LIG1, CSNK1A1, SLC5A7, SLCO4C1, MT-ND4, KDM2B, NDUFAF3, USP5, CAPN2, PPARA, TUBB4B, HDAC1, ME1, CDC45, CDY1B, LCN2, TNKS2, PRNP, RPS6KB2, PNLIP, BMPR2, FADS1, APLNR, ADSS2, MECP2, ATP1A1, CTSH, MBNL3, ERCC1, SAT1, HCN4, AKT1S1, NDUFA5, MAPK14, AXL, FAP, RARB, MMP16, SLC5A9, LPAR5, EEF1A2, PTK2, FABP12, FNTA, OXER1, NAPSA, MBOAT4, SLC28A3, SIGMAR1, HDAC4, PTPN2, IGFBP3, SGK1, SMN2, RELA, NDUFB7, MAPK11, ERN1, ADORA2A, LNPEP, NR3C1, COLQ, QPCTL, LPAR2, GOT1, CYP2C18, GLTP, PTGER1, GSTM1, AEBP1, KCNN4, GLRB, CA3, CA14, ADH1A, CCRL2, PBRM1, GABRG2, AHCYL2, NDUFB2, CYSLTR2, SRPK2, KLK5, SSTR1, TYMP, MATK, SLC8A1, KAT5, KLK2, GABBR2, HAAO, TNNC1, ATP1A2, CDK5R1, QTRT1, LPAR4, GPR34, UGT1A9, MDH2, PLK2, HSPA2, ICMT, DUSP29, CSNK2A2, CCNA1, MMEL1, SLC7A3, RCOR1, CTSK, PPM1A, KMO, SLC16A10, KCNA4, HSD17B12, NCOA3, PTPRG, APP, GPR183, ERCC4, SPR, MMP13, UGT2B7, CHEK2, F3, ITGB1, HAGH, PSMD13, PLAT, P3H1, PTPN9, NPEPPS, PSMA4, UQCRC1, S1PR2, FUT7, GCK, TSSK2, MAOB, SLC6A7, ATP1A4, CCND1, PRLR, APAF1, TAB1, CDC25A, PARP14, NDUFC1, SLC25A20, PIK3R1, RAPGEF4, KDM5D, GNAI3, ADAM17, ALPG, WDR77, NR2E3, ECE2, MAN1B1, GGCX, GGPS1, XIAP, S1PR3, ATF1, CLK1, GRM6, CAD, PNP, INMT, RNASEL, PSMB4, FGFR2, CHKA, HTR3A, CXCR4, MKNK1, MET, FGFR1, GPRC6A, ACKR3, NDUFV3, VLDLR, PFKFB3, KCNK3, TAAR1, PAK5, TNKS, GLA, EIF4A2, MGAM, IL5, BRD9, APOBEC3G, NPFFR1, ACP3, ITGB3, MAPK8, PSMB1, MTHFD2, RNASEH1, ATP1A3, SSTR5, SELE, ENGASE, GBA1, PRP4K, PPP1CC, KDR, CDK3, RBBP4, PTPA, PRKAA2, CASR, POLB, PLK1, GRK6, RBBP7, HTR1F, JUND, CAMK2G, VCP, GPR18, MLNR, TYMS, SLC22A6, ERBB2, HIPK2, SLC12A2, NDUFA1, CYP27A1, GSTM2, SCN3A, DNMT1, RRM1, LGALS7B, CDK1, BCL2A1, CDK17, GLO1, SSTR2, SLC1A2, CHRFAM7A, PLA2G2A, NDUFS3, PDE4A, SIRT5, HPRT1, HRAS, DBH, LAP3, NQO1, NLRP3, TBXA2R, PIN4, CACNA1G, IDH1, GSK3B, KCNA6, PCNA, GABRQ, GRIN2A, NUAK1, CHRNG, ENPEP, VDR, PLA2G2D, PADI6, CHRNE, ADAM12, GLRA2, DCK, ACP1, SLC22A3, HSPA6, FFAR1, SLC6A12, CRHR2, CCNE2, NMBR, CERT1, S100B, CFB, INSRR, CALM1, BLK, SLC18A3, SLC28A2, SLC5A1, TRPV4, HSD3B1, IHH, NPY5R, POLL, PLAU, NGFR, NPR1, CAPN3, DTYMK, FUCA2, CTBP2, GCGR, FTO, CCNB1, LGALS7, PFKFB4, CES1, DPP9, SERPINE1, NT5M, METAP1, AMPD1, OPRM1, HPSE, ATP12A, LCK, PARG, RAF1, AMY1B, PSMB9, HTR1E, TXN2, CDK13, DRD3, KISS1R, LYPLA2, SLCO2A1, PSMC1, CSK, CLK3, PSMA7, CELA2A, FABP1, PLG, CSNK2B, ENTPD2, ADIPOR2, SELL, ST3GAL1, HSD11B2, FKBP5, MAX, GRM8, EPHB2, CYSLTR1, LGALS8, KAT2A, GPHN, CA5A, DNMT3B, MAP2K5, CYP17A1, ROCK1, MT-ND2, UGT1A10, PTPN11, PARP3, HTR1B, AXIN2, TRIM24, GABRB1, PRMT3, RORA, ALDH2, HSPA5, RAD51, HPGD, GLI3, LTF, PRSS1, ALPI, ADRB2, EPHA1, SLC7A8, MAPK1, NDUFB10, CA1, GRIN2D, HDAC2, KLK4, SLC1A3, SLC31A1, EPRS1, P2RY14, MT-ND4L, AURKC, PSMD4, PC, SLC12A5, CYP19A1, PRCP, CILK1, PSMA6, SLC7A5, FDFT1, LHCGR, HMOX1, AOX1, TNF, ALDH1A1, PCSK2, PDE1A, CCNE1, MT-CO2, CBX6, ABCC4, L3MBTL3, PSMD8, HDAC9, PTGS1, CHEK1, COXFA4, TNNI3, SLC1A7, SLC22A2, MBNL2, GRM2, FEN1, GNPDA1, SLC13A3, DPP4, GIGYF2, PLAA, SLC10A1, TPP2, CBR3, PAFAH1B2, P2RX1, SERPINA6, AOC2, NDUFAB1, EIF2AK2, UGT1A5, UPP1, NCOR1, SLC6A14, RABGGTA, ABCB5, FPGS, HTR7, KDM1A, MTTP, SLC16A1, ITGB5, HS3ST3A1, CHRND, ATG4B, GATM, CXCR1, SLC19A1, PIK3CG, LGALS1, SLC13A5, GLI1, KDM4B, SLC6A4, NR1I3, IL6, MPG, FOLR2, OPRK1, XPO1, SPTLC2, PEPD, SLC9A5, SERPINC1, P2RX7, MAPKAPK5, EIF4A3, CTSC, MYO3A, POLK, TESK1, CHRNB4, UGT1A8, PSMA2, HTR4, FLT3, AGTR1, PDK4, SLC15A1, GPR84, MMP7, DYRK1B, TAS2R14, FGB, SLC22A25, MAPK6, KCNK9, C1R, P3H2, NOX1, PSMA1, CHUK, SLC5A11, PRSS3, NPC1L1, CYP2J2, NDUFS4, MAPKAPK3, HTR1A, ALDH1A2, SMAD3, RRM2, PRKCQ, SIRT3, SLC10A2, CTRC, EPHB1, ACVR2A, SLC47A2, KMT2A, DYRK2, HNF4A, PGF, CHRNA3, SRM, CNR1, DAPK2, PSMB10, CRABP1, RIPK2, CHRNA1, LGALS9C, IGFBP4, ACACB, CCNT1, CDKL3, DHCR7, BCL2L2, TACR3, PTPN12, HRH4, PAOX, KCNA7, FUT6, TOP1, MMP20, CYP2C19, HTR6, PREP, QPCT, CAPNS1, GPR162, GRM1, MAP3K1, YWHAG, HES4, MT-ND3, SLC5A10, EHMT1, PRKCD, GRB2, MAP3K11, ITGB8, FABP7, GHSR, GAA, GLRA1, MAP2, GPBAR1, UQCR10, NMUR1, TUBB6, INSR, SMN1, GPR139, PDE5A, ABHD12, HSP90B1, S1PR4, LATS2, HCAR1, MTNR1B, FUT4, HARS1, PLA2G1B, EPHA4, GABRB3, P2RY4, ESRRA, KCNH3, MMP14, CREBBP, TAS1R2, BMPR1A, PLA2G4A, ADORA3, RIPK1, TDP2, GART, ACR, TGM3, NR4A1, RARA, CDYL, KDM4A, HSD11B1, UGT2B10, TACR1, IDO1, STAT2, LYN, ABCB11, DLG4, BRD1, MDM4, GPT, FABP2, CES2, TREH, PDXK, LTA4H, AR, SLC6A1, CYC1, USP4, UCKL1, DHFR, CXCR2, POLD1, DRD1, FRK, PRTN3, BHMT, RARG, NDUFA9, PRKACB, TUBB3, SORT1, CD4, TAS2R31, SRPK1, NR1I2, DYRK1A, ADA, SLC6A5, IKBKB, APOBEC3A, IGFBP2, LGALS4, PLA2G4C, PPARD, BAZ2A, TPMT, LDHB, SDHB, CES5A, DAPK1, BRSK2, ABCG2, GHRL, KCNN3, TLR9, THRB, PRKG1, MIF, STAT6, HDAC7, NDUFAF4, PSMD1, F7, TSPO, STS, HGF, HES1, IKBKG, MB, ATP5F1B, EPHA5, NDUFV2, PGC, CRABP2, NTSR2, ATP4A, GSTP1, FABP6, HIF1AN, SLC9A1, CBX4, ITGB7, PIM3, MT-ND6, GNAO1, HTR1D, SULT1C3, COXFA4L2, GLS, ATP5F1C, MPEG1, GLB1, NDUFB5, LPAR6, KDM7A, CCR2, FOLR1, UGT1A6, LGALS9B, CSNK2A3, NDUFA6, CHRM1, UGT2A1, NPY2R, MTR, NDUFS7, GRIA2, NPFFR2, NRAS, PAX8, FNTB, MYO3B, HSD17B2, MAP3K9, TPI1, USP7, SHH, HSP90AB1, RNPEP, PI4KB, CCNB3, KIF11, NCOR2, ALOX5, SLC6A2, TGM1, PAK6, POLG, EPHA8, AKT1, MLYCD, CD69, GZMB, LCT, KDM4E, NDUFB3, CYP3A4, UGT1A7, NDUFA11, MTAP
